Paper: PMC4049949
Source: Rummagene, which extracts columns of genes from supplementary tables. Genes are given as human symbols even where the study used another organism, and not in the table's order.

Column: medscimonit-20-875.nxml--Gene
Caption: on the change in expression of the collagen and laminin genes is presented in **Table 3**  Change in expression of collagen and laminin genes after three injections of ranibizumabCOL1A1COL6A1COL4A5LAMB4LAMC2COL11A1COL4A6
Genes (7): COL1A1, LAMB4, COL11A1, LAMC2, COL4A5, COL6A1, COL4A6
